Paper: PMC10828709
Gene lists read by software from the paper's tables and supplementary files (Rummagene). Names were converted to human gene symbols, whatever the organism studied; row order is not kept.

Column: mmc4.csv--genes
Genes (2216): EBF1, CCN1, TNFRSF9, CGB3, CLGN, LSAMP, CFAP299, SNAI2, GATA6, CDH18, ELL2, EPHB2, TFAP2B, ZNF385D, DCC, SULF2, SLC4A8, IKZF1, TENM1, GRID2, NOTO, CLMB, SLCO6A1, P3H2, GLCCI1, UPB1, CXCL1, MT1E, MYC, ESRRG, FBXL7, MT1F, UBE2C, PPL, CDH10, TMTC1, SNAI1, VIT, OTOGL, THSD4, OLFM2, CHODL, CTTNBP2, ID3, CLDN11, EGFR, GABRG2, TPM1, ELAPOR1, TNC, TCERG1L, LRRTM3, CA12, ASCL2, RBP1, SOBP, OASL, ARX, KIRREL3, DUXB, NCALD, PDE1C, NPAS2, MDFIC, PMP22, H2BC1, ARMH4, PDE6A, GPR137C, COL2A1, PREX1, LZTS1, ATP8A2, ABTB2, SQSTM1, IRX5, MUC16, DENND2B, FBXO40, HOXB2, NR3C2, ZC3HAV1, MYO3A, AR, LRIG1, EGFL6, MEIS1, ZNF600, STKLD1, SLC7A8, SHOX2, MRC2, RAB31, MPZL1, ATRNL1, HIVEP3, HIVEP1, BRIP1, HECW1, ANTXR2, PLPPR1, KCNH8, CST3, LYPD6B, P2RY6, COL19A1, ARHGAP25, MYL9, KITLG, ANKRD33B, FOXP2, SLC39A10, EPHA7, CAPN6, ZFP36L2, H3Y1, KDR, COL6A1, RAB3C, NEXMIF, COCH, STXBP5L, HJV, PLAU, LTB, PNP, ITGBL1, JCAD, ESRP1, BNC2, HERC3, PTCHD4, AIG1, PTP4A1, GDPD4, SYN2, TTC28, VIPR2, RBMS3, FAR2, SVIL, NTF3, SHISA2, PELI2, ATAD3C, IFI16, IGFBP7, INSL4, ASS1, CCNA1, STS, NAV2, DLGAP1, LITAF, CELF2, PPARG, FAAH2, PLD1, ANXA3, NLRP7, CPLANE2, MARCKS, EDA, PIK3CD, NEO1, GNA14, ARHGAP20, DOCK4, HECW2, KCNQ5, ALPK2, PTN, ST6GALNAC5, CHST2, FGB, SST, PRSS23, GPR160, EVX1, STOM, KCNH7, XIRP2, HVCN1, MTNR1A, DGKI, CENPP, PLEKHA6, NPFF, SV2B, BBC3, ANK2, SNTG2, NNMT, LRMDA, FXYD6, NPIPB7, ANP32B, TUBB3, BPNT2, FGF1, ITPR2, PLEKHH3, KCNG1, FOXQ1, ZEB1, KLHL29, S100A10, NTN1, PACS1, DISC1, NIPAL1, TLL1, PRICKLE1, MACROD2, PPP1R3B, DDIT4, MEGF9, WDPCP, MASP1, CFAP97D1, SERPINB9, VEGFC, GALNTL5, ANO4, SYT10, SCNN1A, TRIM43, VSIG10, RAB17, MTSS1, PDE1A, MMD2, SEMA3C, RNF222, S1PR3, WFDC2, TBXT, MLLT3, PCDH10, MAP1LC3C, NFASC, SH3GL2, THSD7A, EPB41L4A, TFAP2A, MRO, CDH2, EMX1, AKR1D1, H4C3, CER1, CD72, PLXNA4, PTAR1, ABCG2, KLHL4, SLC4A4, TMEM163, DAB1, COL3A1, FBN1, NKX1-2, PACRG, LRRC2, BTG2, CXCR4, TNFAIP6, SH3RF2, GRIA1, EYS, NHS, BAMBI, ST3GAL1, ABCC4, UBQLNL, GRIP1, AOPEP, TNFSF14, DSPP, CARMIL1, CD200R1, PPM1B, RIN2, FLVCR2, MCF2L2, OSBPL10, WIPF1, ENPP1, AKAP19, GNAL, SUGCT, S100A11, C9orf152, ALDH1L1, NPPB, CRYBG1, NCAM2, ARHGAP26, APOBEC4, SKIL, KCNIP4, ACVR2A, ANXA1, TM7SF3, ARSF, S100A6, CACNA2D1, APBA1, HOXD4, DSC3, MESP1, RIMS1, SMIM36, CA2, MFAP5, AURKA, TTLL9, MFGE8, CLEC4C, ADRA2C, PARP8, PPM1L, ANGPTL3, CLVS2, MT1M, FST, ATP4B, PDE3B, NPFFR2, PADI4, SLCO3A1, CD3G, PLEKHG7, VGF, CALD1, TMEM255A, WWC1, FGF13, SNTB1, TDRD7, OCLN, CGB8, PRKCA, PIEZO2, ITGA8, RGS5, PGBDF, GRHL3, PDGFRA, SPMIP8, IL3RA, ERRFI1, PHLDA3, TRPM3, HTR7, LGR5, CSH1, USP32, CRADD, FMN1, CHST11, FAT4, SMOC1, PLEKHA7, CDA, STOX2, SYTL5, ZNF385B, GJB1, HOXB6, CNTN4, FPR1, DLX5, GRIA4, LGALS13, MTUS1, H2AC16, PLCH1, VWF, TNFSF10, ANKRD6, COL4A6, IGFBP3, RRAD, TGM5, CNMD, AASS, SDK1, TENM4, CCDC172, CGA, DNMT3L, PLXNA2, COL5A1, RNF150, KCTD1, ATP7B, PRDM6, ADAMTS3, MMP2, TRPC3, SHISAL2B, LIM2, UNC13C, MYLIP, ZP1, DNAJC1, ADD2, MKI67, TMEM150B, FOXO1, COL18A1, RAD9B, FGF17, AXDND1, NMU, NELL1, ZNF649, SLC22A23, PDE8B, FAM110B, FBXO5, INHBC, GPR176, USP3, RAMP1, MESP2, CMTM8, EDIL3, LIMA1, NPAS3, PIK3R1, GARIN1B, MYO3B, GATA4, EGF, OLFM4, BRINP1, GRB10, GJA5, CSMD2, TMEM88, CYTIP, CALB1, PLPP3, C19orf85, CDKL5, TEX14, LMCD1, CYP2S1, FZD7, PLAGL1, MORC4, CDK1, VWC2L, MACROH2A2, PIF1, UNC5D, EGFLAM, SEMA5A, BMERB1, ADM, CRIP1, HS6ST3, FRMD4B, JPH1, CCDC141, LRFN5, MED12L, TRPS1, TSHZ2, TGFBR3, KLHL24, TGFBR2, RASGRP1, SCD5, NOG, RGS22, FLI1, H3C2, RASAL2, ALK, ROBO2, MAP1B, COL6A3, BHMT, CDH12, PBX3, LAMA1, SRPX2, OPHN1, ITGB4, TANC2, CCN2, PERP, H2AC12, LUM, PCDH7, SPARCL1, TSPAN5, DQX1, NHSL2, DDX4, GALNT18, SNX25, GSC, NRIP1, ATP11B, CACHD1, BAZ1A, PTPRK, SLN, RPS6KA2, TRPM2, DRC1, KIAA1328, SRD5A2, DNMT3B, HAS2, IRX2, APCDD1L, SLCO2A1, HKDC1, CA10, MYO10, MATN1, XYLT1, CTNNA2, SLPI, NHSL1, VAT1L, FAM43A, TMEM185A, MSX2, IL40, FGF19, REEP1, CADPS, GAB2, MT2A, PLCB4, PREX2, CTSV, SLC24A4, ZBTB20, NPPA, LEF1, AQP1, HOXD13, PLCZ1, H1-2, VWDE, PLSCR2, ABCA1, C13orf42, BRDT, PHF21A, QTMAN, PTPRZ1, EDN1, CSF2RB, FGF8, HGF, CCPG1, IMMP2L, ACKR3, PEX5L, MAML3, RHOB, SNCA, NUPR1, NAV1, C2orf66, TEX15, GNG11, PPP1R36, RNF24, SOX6, HS3ST3B1, ADCY5, SLC47A2, ATP8A1, ZNF503, DCN, SH3BP4, NLGN1, ZNF704, HS3ST5, SNTG1, GCM1, ST8SIA2, CDX1, DLEU7, ANXA2, TOX, TNFRSF10B, B4GALNT3, CREB3L2, CRYBA2, ZFHX3, SHROOM2, RNF17, STIM1, SOST, LAMC1, NRG1, NR5A2, C12orf75, AMER2, CACNB2, EDNRB, NBPF12, GRHL2, EEIG2, TTLL10, GRIN2A, EOMES, B3GNT7, TBX6, TIMP3, SMARCA2, TNFRSF11B, CDKL1, HS6ST1, MEST, TIPE2, TECRL, TRMT44, TES, HSPA2, ACTA1, GAS7, CUX2, RHOJ, TRPC4, GLDC, WWOX, ZNF521, CPED1, DNAI3, ITPR1, DIPK2A, RND3, DSC2, ENTREP1, USP44, ENTPD3, KIF26B, SLC24A3, SPATS2L, HMMR, DLC1, MAN1C1, LRGUK, CACNA1C, PCSK5, NIN, CDKN2B, ELAPOR2, POLR3G, PEAK1, NLRP8, FHIP1A, NTN4, NTM, CNGB1, LRP2, ANHX, COBL, FOSL1, E2F8, DAPK1, EFNB2, KCTD16, NLRP12, CARD11, GNGT1, LRRK2, ARID5B, TAC3, DACT1, TCAF1, B4GALT6, S100Z, BTBD9, TAGLN, SRGAP1, ASCL1, TTLL6, CEP85L, ANKRD62, CLU, RUNX1, STK32B, MEF2C, CPM, GSTT2B, MAGI1, LIFR, HOXD10, GMPR, MGLL, TDO2, FAM180B, ANKRD55, GPR52, GDNF, TAGLN2, RASGEF1B, PLK2, DYNC1I1, FMN2, FOXC2, BTG1, PRAMEF14, APBB2, CLDN7, RGS16, ENTREP2, KLF2, DCLK1, PAX2, TTC39B, LRRC36, FOXC1, LHX2, DDAH1, CSMD3, FRMPD2, CSMD1, TTC39C, PPM1H, TFPI2, JARID2, PCDH11X, RABGAP1L, IQGAP2, BCAR3, IL11, MBD5, CDH20, COL11A1, BACE2, LEFTY2, TRAPPC9, RARB, STC1, HEY1, SLC1A3, EGR3, STIM2, COL27A1, IFI6, PCP4, PALMD, H1-3, TPD52, KRT12, POU6F2, MAP2K6, ETV6, ARHGAP42, ST6GAL1, CD9, WLS, RFLNB, CNKSR3, CBR1, RCSD1, PRKG1, SOCS1, THY1, RAP1GAP2, VSTM1, DSEL, PLAAT3, SPSB4, IQSEC2, H1-1, JUN, SYT16, CNTN5, SMYD3, HPGD, SSH2, RGL1, SLC27A6, NAALADL2, SSTR1, EPHB3, SMAD3, ADAMTS16, CRTAC1, TRIM64B, NEDD4L, ARHGAP6, NEXN, NIBAN1, SULF1, JADE1, GASK1A, PIP5K1B, GRPR, FOXD3, CXCR2, LHX1, ARL4C, PRLR, FAM24B, VAV3, KRT19, SYT2, MAML2, PDGFD, MDM2, SPATA16, SLC6A1, C1orf56, NTNG2, SLC2A3, SEPHS1, RIPPLY1, ROR1, PAK3, KDM4C, EGLN3, SOX3, MAL2, SLC2A9, QRFPR, FAM20A, BPIFB1, CLYBL, CLDN10, FBXL13, ANXA6, STK17B, AHNAK, IER2, TMEM51, AUTS2, TAC1, SHROOM4, MIXL1, SVEP1, COL23A1, PLSCR4, TRH, SCMH1, VWC2, BCL11B, IGFBP5, CDKN1A, CDK6, NTNG1, INHBA, SEMA3D, ART4, SCGB3A2, GATA3, PCOLCE2, PTCH1, DIO3, MMP9, ADCY2, MSGN1, TRIM49B, GREM2, MYL11, FAT3, ITGA4, HOXD11, ADGRA2, ULK4, RBMS1, TLN2, DCDC2, KDM7A, RUNX1T1, MCOLN3, LIN7A, PLOD2, TRIM49C, ZDHHC21, KSR1, RPRM, SLC16A2, HSD3B1, INPP4A, RIGI, CADM2, NETO1, AOX1, PRRX1, TWIST1, FSTL5, PRKACB, MOB3B, NOS1AP, EPB42, CYB5A, TIMP4, CNIH3, KCTD12, ISM1, NR3C1, GRM4, PTPN13, DAAM1, H2AC1, HTR2C, LRRTM1, RNF19A, KAZN, GLRA1, EMX2, ZC3H12C, NODAL, DIRAS2, CLDN4, OR52N5, KLHL33, KIF21A, CALML5, LPGAT1, ALOX5, SERINC5, ARHGAP40, STYK1, OCIAD2, UNC5B, PTGR1, BCAS1, DACH2, MECOM, SYNE1, SLC8A3, PTPN14, TSLP, LRCH1, COL6A6, SORBS2, TBX3, INHBB, PLPP4, CCSER1, MEGF10, OR2B11, PCBP3, CCBE1, APOLD1, FOXO3, IL32, ZBTB7C, FRZB, PGF, RGS2, CD36, GPHN, ZAP70, KHDRBS3, AREG, CACNB4, EPS8L2, CXCL12, EVA1B, MAP2, SLC1A1, MEGF11, TMEM150C, FZD5, LRRN1, L3MBTL4, UCHL1, IRX3, GULP1, IGFBP4, PRAG1, FHOD3, DOCK5, EML6, AGL, FBN2, DPYSL3, MBNL1, SYT1, LEFTY1, SH3RF1, BICC1, CENPV, CRYBA1, DTNA, GNLY, RHOH, EPHA6, DMBX1, FLRT3, SPATA31H1, SCGB1A1, CCND2, ID2, ZSWIM6, COL25A1, TBC1D4, RCBTB2, CPE, ZEB2, LINGO2, PDPN, DOK5, H1-0, TGFB3, PHKA1, PLCL2, S100P, LRRC32, TENT5B, C11orf96, PRG2, LRBA, HLX, MME, STK33, RNF220, CAV1, CPNE8, ZYG11A, GABRA3, EHD3, DPPA5, HSD17B6, C9orf153, LBH, ZDHHC14, CCDC170, MAB21L2, EMILIN2, LHFPL4, GPRC5A, MFAP4, MUC19, PKDCC, GALR3, GNAO1, GCNT4, VWA3B, COX7B2, PALM2AKAP2, MARVELD3, H1-5, DSCAM, TCF7L1, BCOR, HS3ST1, DOK4, C10orf53, PRPH2, TRERF1, TESK2, FBXL20, SETBP1, CITED2, LIMCH1, KIT, PTCHD1, CST4, EFCC1, TSHZ3, ANGPTL8, PID1, CLEC1B, NFIB, DLL3, MAP3K19, PHLPP1, TBX2, LAMP3, F3, SEMA3E, HOXB9, MEIS2, EBF3, FBXO2, TANC1, SFRP2, DENND2A, SPON1, MAN1A1, FRG2C, SLC14A2, NTRK3, TGFBI, UBASH3B, ZSCAN5C, EBF2, KCNE4, FRAS1, SOX5, SLC35A3, PRDM5, MAP7, LARGE1, SLC45A1, SYCP3, PDLIM5, GRAMD1B, PCLAF, ARFGEF3, IL17RD, ARHGEF15, B3GNT2, FGD4, SLC6A6, KIAA1549L, HES1, RTN4RL1, SHROOM3, ADAM8, FAM234B, TMEM132C, PATJ, FZD8, TBX4, PTPRD, GRHL1, CLEC4F, SGCG, ELAVL3, LPAR3, SOX17, PPP3CA, ITGB8, MAPK4, FOLR1, TNS3, TET2, ENOX1, HMGCS2, RHOC, FAM184A, DGKH, NETO2, PHLDA1, FRAT2, HS3ST4, VASH2, GNAI1, TACR1, CDON, FEZ1, BICDL1, PLXDC2, PCDH9, CCDC81, EN2, COL1A1, TFPI, PLCL1, CACNA2D3, IL6ST, CAMKK2, HOXA9, SLC16A14, FREM2, RBFOX1, SSX2IP, PLD5, CDH13, INPP4B, DAB2, UTRN, GABRG3, OAS1, NWD2, PBX1, SYT14, CAV2, FCN1, LUZP2, UBE2E2, TMEM154, ADCY10, OTOS, RFX3, NLRP14, SLC12A3, APELA, SLC35F1, SMIM14, PODXL, TOPAZ1, PTPRS, KANK4, BMPER, AK4, CAP2, CASP6, PADI2, MMP28, LYPD6, ASIC2, LAMB1, MCMDC2, KIAA1217, CCL2, SLC7A5, RBM20, CTSK, CACNG8, TSPAN8, CLDN3, PRKAR2B, GMNC, ICA1, TM4SF1, PRAMEF5, ZNF407, PEG10, FNDC4, CDH11, GPR158, TMEM232, TOP2A, DPPA3, IL34, KCND2, TNFRSF11A, MAGI3, TMEM132D, SLC22A15, LMX1B, IKZF2, ID1, CLDN6, ACTC1, KIAA0825, HOXC8, SRGAP3, SHISA6, CNTNAP2, RYR3, CYP24A1, PCDHB9, TUBA3E, CDKN2C, SOX2, PAMR1, CDC14A, PPP2R2B, IL18R1, SP5, TSHR, PRAMEF8, AFF2, SOCS2, CACNG4, CNKSR2, SSBP2, CFAP95, GLIS3, FOS, PRKN, HOXA13, SLC35F3, SIMC1, HOXA11, EFNA1, ART5, BEX1, MAGI2, PPP1R14C, CIROP, UPP1, ANKUB1, ENC1, SAMSN1, MST1R, DEFA6, RSPO3, TRIML2, CREB3L1, LHX8, GLI3, EPSTI1, HTRA1, NPY1R, TRIM31, EDN2, VAMP8, PITPNM2, MYOF, H1-4, PCNX2, GPR39, YPEL2, APOL6, TENM2, AMIGO2, PDE5A, GALNT13, NEBL, WIPF3, PRKAA2, EMP2, SPHKAP, PKP2, NRK, SBSPON, PIP4K2A, CRABP1, LRP8, BMP5, IL12RB2, TMTC2, DACH1, RHOU, UTF1, MAPK10, HIVEP2, BMP6, TNFRSF12A, ETS1, TLR7, PALLD, MINAR1, SLC40A1, IQCJ-SCHIP1, F5, RIMBP2, GSTO1, PAG1, ADAMTSL4, ANKRD1, SLC10A1, FUT8, EFNB1, UNC79, GRID1, TMT1A, HAPLN1, DOK6, CYP1B1, OAF, STPG2, CDC42EP3, CCDC80, KLRG2, SHANK2, ID4, HP, SLC7A11, PTK2B, BACH2, IRF2BPL, TJP2, RERGL, LRIG3, MMP16, PRDM9, HOXC6, KCNS2, LDLRAD4, TUBB2A, KLF6, CCDC85A, KCNMA1, LGALS3, ARHGAP29, FLNB, TMEM158, STAB2, RGS4, MYL7, ADAMTS5, CACNA1D, PHKG1, EBI3, CALN1, MROH8, ITGA10, TXK, DNM3, GLIPR1L1, AOC1, KLF12, PMAIP1, HAND2, LIPG, CSF3R, SHB, WNT5B, KCNE2, KEL, TTN, KHDRBS2, SIPA1L2, CDC42EP5, ADRB1, VWA2, STC2, APOA1, TMEM200A, IDO1, GADD45A, SLC7A2, GRIA3, ZNF843, KCNK12, ST3GAL3, LRRC4C, ODAPH, LGALS1, LPAR1, TMOD1, KRT24, TEAD1, ERBB4, RGS6, COL26A1, PIK3CB, OR2AG1, ADAMTS6, ADGRV1, SHISA9, MLPH, SLC9A7, MAST4, RALGAPA2, PRTG, TMEM108, ETV1, DNAJC12, CFAP206, ARHGDIB, PTGER3, RALGPS1, SLC39A8, AP3B2, KCNK1, TRIM72, ROR2, DOCK8, RALYL, TNS4, SMAD6, RASA4B, CXCL5, COXFA4L2, TBX20, RERG, KCNJ6, LRRN2, MTCL1, ST8SIA4, PSTPIP2, PDGFA, TDRP, CDH3, WDR17, DPPA2, PPP1R9A, SNCAIP, FGF4, ALPG, COBLL1, FAM124A, TERF1, MUC15, DISP1, PRR16, AMOT, CNGA4, GUCY1A2, ST8SIA6, PTPRM, FMOD, DNER, ATP2B1, LDB2, PHC2, CFAP47, EMP3, DEFB1, PHACTR1, MAB21L1, SEMA6A, GLIPR2, SYNJ1, PKIB, HPSE2, MYO1E, ST6GALNAC3, TRABD2B, SLC34A2, DNAH11, ATXN7L1, NEFM, WNK2, ARHGAP28, DNAJC15, COL1A2, TNFRSF8, FLRT2, ABHD3, C1orf141, METTL21C, TMEM132B, OLFML3, CENPE, FGF18, PDZD2, RORA, FOXD1, TCF7L2, RHOBTB3, PRDM14, TSPEAR, CCN4, STMND1, NELL2, CHRM3, PCDH19, HMCN1, KCNQ3, DLG2, PCDH17, CACNA1A, OTX2, PPFIBP1, GADD45G, GNG4, LGALS12, GREM1, CCL20, SKAP2, CARD18, MAFB, FAM169A, ITGA9, DPPA4, MITF, TENT5A, VSNL1, TMEM131, FRMD4A, IL36B, LRRC63, HOXA7, PAPPA, FAM13A, TMEM178B, ELMO1, RGS13, CGNL1, RBM47, BBS9, SPRY1, ARHGAP10, MT-ND6, DDHD1, EYA1, CYP26A1, MTM1, BBX, RAD51B, SRPK3, DCAF6, TMEFF2, ARSL, WNT4, CFAP107, UACA, RASGRF2, ALPK3, APOA2, NOX4, GHR, RAB3B, SLC25A21, DNAI4, LRRC75A, REN, CXorf58, ZSWIM5, PDZRN3, CAMK1D, SPOCK1, NNAT, KCNH5, TSBP1, GPC5, PARD3B, LHFPL2, HOXA3, RASGRP2, CYP1A1, CYP27A1, PARM1, AFAP1L2, RTL1, KCNK15, CRABP2, TRDN, CAVIN1, SLC25A48, PLCB1, ZNF462, LAMC3, GREB1L, RAB7B, HAND1, MT1H, DLGAP2, ATF3, SMAD9, FLNC, ADARB1, FABP1, NBEA, NFKBIA, MARK1, KCNK13, DUX4, CMTM7, IRAG2, FAM133A, KIF1A, GALNT10, ZMAT3, CFLAR, IBSP, RHBDL3, MYOCD, INVS, CDH1, ENPEP, RAPGEF5, FHIT, ADGRL2, CDX2, AKAP6, CXCL14, PPFIA2, HOXB8, NALF1, KRT222, CCN3, ODAM, CD8B, PELI1, NRXN1, DSCAML1, NEDD9, CD274, XKR6, LRRTM4, MT1X, CABLES1, NAALAD2, EPB41L3, SAMD11, CSGALNACT1, ZNF608, LRAT, SGK1, H3C4, PDGFC, MB21D2, DUSP4, TBC1D9, KLF8, CHST9, FIBIN, BMP2, BDNF, PDE10A, PITX2, LHFPL6, SLC16A9, MMP24, MT-ATP8, RIMS2, MRS2, FAM89A, KLHL6, EPCAM, ATXN1, CLSTN2, DTL, COL4A2, KHDC1L, EGR1, SIPA1L1, SYNPO2, MGAT4C, PKHD1, RORB, ATP2B4, RASSF9, CLMP, ADGRG1, RGCC, HMGA2, GABRB3, SOX9, PRKCQ, TAS2R5, SLIT2, LTBP1, COL7A1, FBXO34, APCDD1, ADAM12, SLIT3, ISL1, SLC24A2, PLCE1, NR2F2, TBC1D2, TCIM, SGMS1, CPNE4, ITGA6, PHLDB2, NEFH, COL4A1, PDGFB, SYT6, SFRP1, THBD, DPP4, GFOD1, PGLYRP4, VIM, USP18, PPP1R16B, RNF152, NRP1, SYT15, COL21A1, ABCA12, RASGRP3, CRPPA, PLPP1, PRDM1, SEMA5B, STAC, RAPGEF4, DPP10, CRHBP, DPF3, ATP2B3, CADPS2, RFPL4B, SPRN, ADGRL3, RS1, VCAN, MXRA5, THRB, KCNG3, FCHSD2, ANKDD1A, FRMD6, PRAMEF20, JAKMIP2, SACK1A, MGAT5, MYL4, BAG3, GDF3, ARRB1, DDR2, WNT6, HUNK, PCED1B, GABBR2, OR10H5, BCAS3, SERPINE2, HEG1, ST3GAL6, GRIK2, COL13A1, BMP4, CDH4, SH3PXD2A, CREB5, SDC2, GATA2, RNF175, SCN7A, FNDC7, CDK14, TRIM51, SEMA6D, GRM7, FABP5, TPST1, LBP, NRP2, RNF43, PROM1, NUGGC, ANK3, FRMD5, RPS6KA6, NANOG, ASB2, CST1, MAP3K15, CYP3A4, ADRA2A, TEK, IL1RAPL2, HMGCS1, XAGE2, NTS, BCL11A, KYNU, TUBB2B, NRXN3, PPP2R2C, TAOK3, PRPS1L1, CAMK2N1, CCNB3, SYN3, STMN2, TBL1X, SYNPR, TCF4, TENM3, KCNT2, CD99, SAMD5, APOBEC3G, HOXC4, NID2, COL14A1, ACOXL, POU2F3, SLC36A2, TBR1, ANKS1B, IL1RAPL1, PYGO1, MACROH2A1, SPP1, KALRN, ACSM3, ZNF398, SALL2, IGFBP6, CALCR, RYR2, GALNT17, JAG1, ABTB3, CRB2, HS6ST2, HS3ST3A1, H2AC20, NKAIN2, COL4A5, GUCY2C, MCTP1, APLNR, PRAC1, XKR4, ADCY1, TPK1, CRACD, ZNF75D, ZNF578, PRSS35, HACD2, ASTN2, UST, FOXB1, MAF, BCDIN3D, CD48, NDST3, PCLO, SCAPER, LMNTD1, ARL4D, KHDC3L, SEMA3A, DGKB, CSRNP3, LPP, CEP55, MSX1, MS4A2, OPCML, ZNF534, TAFA4, SALL1, CIMAP1B, COL8A1, ABHD12B, ITGA1, LGALS16, C7orf33, SLC25A37, PAM, TDRD15, SYNE2, CSH2, ANKS1A, ZSCAN4, DPP6, NAV3, LY6K, COL6A2, RFPL3, DSP, MSRB3, LCP1, CDH8, HRH2, FGFR2, NFE2L3, RARRES2, GREP1, SFMBT2, RGS7, BTNL9, IGFBP2, FAM107B, CTHRC1, CA8, MYCT1, OSBPL3, CHGA, FLT1, CAMKMT, GNG2, AGBL4, TUNAR, CCKBR, KANK1, C1orf21, TGFB2, MID1, ETV4, IRS1, GYPC, ERVW-1, GRM8, PAPPA2, PRKCE, ANKH, PAX3, ATP12A, EXT1, MBNL2, PHC1, PGM5, STARD13, HDAC9, MT1G, TLX1, NFIA, ADAMTS20, PCDHGC4, ERC2, OVCA2, FGF9, MYB, CTIF, KRT18, KCNB2, FN1, SESN3, COLEC12, STXBP6, SLC1A2, PTPN22, C6orf132, RHBDL2, SAMD3, PHLDA2, RNLS, CYS1, KRT8, GPC4, CALCRL, TRHDE, ADAM22, FOXN3, CCND1, GALNT3, FYB1, FABP7, UNC13A, PRICKLE2, GLRX, PLAAT5, CACNA1B, RASSF8, LGR4, LAMA2, PRKD1, DKK4, HOXA1, ALDH1A2, CELA2B, SERPINE1, RHOBTB1, CORO2B, SLC44A5, ITGA5, TFAP2C, GAP43, URAD, NEB, NKD1, SATB2, ADAMTS18, NMRK2, SAMD4A, SH3RF3, MDGA2, COL6A5, CAST, GRIK4, ANOS1, IER3, PSAT1, KCNJ3, ADAMTS12, GDF5, WNT10B, ZNF536, JAZF1, CHD7, ADAMTS1, ACTRT3, MYO5B, ITLN1, MEI4, PLCXD3, ZHX2, MPPED2, FAM162A, USP53, CLIP2, PLA1A, ADGRG2, PITX1, ZNF516, RFPL2, NRG2, NRG3, ATF7IP2, CADM1, DOCK9, MSR1, NUP210L, CD44, ANGPT2, SFTA2, FRMPD4, ZIC2, TNFRSF19, CTNNA3, ZBTB16, NPSR1, HS3ST2, CLIC3, GPC3, SAMD12, ATF5, CELF4, PDE4D, LCT, SOD3, CRIM1, SLC16A10, MALT1, PIM2, CAMK2D, MCCC1, EEPD1, AMOTL1, ACSS3, ITGAV, DMD, NMNAT2, CXADR, NXPH2, NCAM1, OLFM1, PTPRE, LIPC, HNF1B, PTPRN2, DOCK3, NLGN4X, PKIA, GLYAT, ROBO1, GAL, FAM78B, DENND2C, COXFA4L3, NRCAM, FUT9, SLC2A1, TCEAL9, CD24, ADAM19, FERMT1, HSD3B2, ARHGAP24, EFNA5, ZC4H2, KCNN2, PHF21B, VGLL1, PPM1E, NCEH1, TNIK, GAD1, MT-ND5, SLC8A1, TAS1R3, CHST8, HCN1, ABCC9, GPC6, AFF3, WNT3, GABARAPL1, ABLIM1, HSF5, ST8SIA1, TMC1, ELAVL2, MCC, TMSB15A, ARHGAP31, TUBA4B, ADAMTS9, GPM6B, SLC9A5, ABHD6, SLC7A3, FGF2, COL5A2, RCAN2, CDCA7L, SDK2, PRSS54, CPQ, CDKN1C, CD200, WNT5A, EPHA4, RIPOR2, HOXA10, GCNT2, EDA2R, MGST2, RADIL, THSD7B, TRPC6, KRT7, CDH5, LRTM1, STEAP1B, ASB5, POU5F1, MT-ND4L, GDF15, TACSTD2, SORBS1, ZIC3, DEPTOR, OXTR, FOXP1, SLC44A4, CCK, FCRL2, FNIP2, ADCY9, UNC5C, ALCAM, CPEB2, FREM1, TCHH, APBB1IP, OVCH2, BST2, LIX1, CLIC5, PCDHGA1, NRN1, KCNMB4, FOXA2, ERBB3, BICD1, SAMHD1, ASXL3, IGSF11, ZNF483, IGSF1, CR1L, AGMO, ARHGAP44, SMIM33, FGF12, PCSK9
